Paper: PMC12486746
Gene lists read by software from the paper's tables and supplementary files (Rummagene). Names were converted to human gene symbols, whatever the organism studied; row order is not kept.

Column: Supplementary_Data.pdf-5-ENSG00000161011; Supplementary_Data.pdf-5-SQSTM1
Genes (5): CDKN1A, H2AC18, SQSTM1, H2AC7, H2AC20
